Gene lists read by software from the paper's tables and supplementary files (Rummagene). Names were converted to human gene symbols, whatever the organism studied; row order is not kept.

Genes (6): SPO11 RAD51C PTPRM RNF212 RAD17 XRCC3
Column: 1297-9686-46-34-S6.docx-0-Candidate_Gene
Caption: 1.5-fold average WPPA were considered to be significant for further study [see Additional file **6**]  Additional file 6: Table S1Candidate windows and SNPs for genome-wide recombination number in Angus and Limousin. 1 Mb windows that explain a significant proportion of genetic variation (>0.2%), and results for significant SNPs and positional candidate genes within these windows detected for genome-wide recombination number in Angus and Limousin  Click here for file

Paper: PMC4071795
